Paper: PMC12776330
Gene lists read by software from the paper's tables and supplementary files (Rummagene). Names were converted to human gene symbols, whatever the organism studied; row order is not kept.

Column: NIHPP2025.12.31.697241V1-supplement-1.pdf-15-Unnamed_1
Genes (22): ACTA2 PGR TP63 JUN PROS1 FN1 THBS1 LAMB1 OXTR KDR FLT4 AR ADAM17 ITGB1 LAMA2 AZGP1 BACH2 PPARG IL16 AREG EREG ESR1
